Paper: PMC10115644
Gene lists read by software from the paper's tables and supplementary files (Rummagene). Names were converted to human gene symbols, whatever the organism studied; row order is not kept.

Column: 41591_2023_2248_MOESM3_ESM.xlsx-Arivale_Proteomics-AnalyteLabel; 41591_2023_2248_MOESM4_ESM.xlsx-ProtBMImodel-Variable; 41591_2023_2248_MOESM9_ESM.xlsx-ProtWHtRmodel-Variable
Caption: Leveraging the baseline measurements of plasma molecular analytes (766 metabolites, **2**)  Analytes of blood-measured omics. This .xlsx file contains information about the analytes of blood-measured omics and basic statistics of their baseline measurements. Descriptions about each sheet and each column are included in the README sheet
Genes (251): TNFSF10, CSF1, LTBR, XCL1, CXCL16, IL5, FGF5, TNFRSF14, IL2RB, CASP3, AGER, IL1R1, PCSK9, IL1R2, IKBKG, IL13, MMP12, TFRC, PI3, IL10, LGALS4, F11R, TNFSF12, IL17D, VEGFD, CD163, PTX3, TGM2, MARCO, ITGB1BP2, PGF, CTSL, CTRC, F3, HAVCR1, OSCAR, CXCL9, COL1A1, IL7, ACP5, SIRT2, MPO, TEK, CXCL8, GDF2, IL33, CCL15, NRTN, MMP1, CD5, NGF, CTSD, HBEGF, IL4, IL4R, ICAM2, TGFB1, AZU1, HSPG2, ANGPT1, SELP, IL20RA, CXCL10, CXCL6, SELE, PLAT, THPO, EIF4EBP1, FAS, EPHB4, BMP6, TNFRSF10B, TFPI, VSIG2, IL6R, TSLP, CASP8, CD40, TNFSF13B, TNFSF11, IL36R, NPPB, CCL20, DCN, GDNF, MMP7, MMP10, REN, DKK1, CCL16, IL24, TNFRSF10C, CD93, IL17RA, HSPB1, IGFBP2, ALCAM, THBS2, NOTCH3, VEGFA, MEPE, PRTN3, IDUA, HMOX1, IGFBP1, FCGR2B, BOC, CDCP1, TNFRSF9, CNTN1, SCGB3A2, GRN, IL22RA1, FABP6, CHI3L1, S100A12, CCL25, BLMH, IL2RA, PDCD1LG2, TNFRSF10A, CX3CL1, TNFRSF1B, PRSS8, ACE2, PRELP, AXIN1, FST, VWF, CHIT1, DNER, TNFRSF11A, DECR1, ARTN, TNFRSF13B, TNF, MMP9, DLK1, SERPINE1, CCL28, CCL8, CXCL5, CD40LG, CST5, CCL7, CCL11, IL10RA, PRSS27, TFF3, TNFSF14, AXL, CCL17, TNFRSF1A, GLO1, MMP2, IFNG, ADA, IL17C, SERPINA12, LGALS9, IL16, LGALS3, LDLR, MERTK, PIGR, PDGFB, SFTPD, SPP1, EGFR, SPON1, TREML2, FABP2, GDF15, STAMBP, GH1, LIFR, PAPPA, SULT1A1, IL18R1, ANPEP, SLAMF7, IL1RN, PLAUR, CD4, FGF19, CTSZ, AMBP, ADM, LIF, CPB1, SORT1, TIMP4, CD274, CCL24, KLK6, CCL19, IL1A, SOD2, PON3, IL15RA, FLT3LG, CPA1, PDGFA, CCL13, PARP1, RETN, F2R, CA5A, IL10RB, EPCAM, RARRES2, THBD, SELPLG, SLAMF1, CSTB, CXCL11, CEACAM8, IL12B, SIRPA, HGF, AGRP, TGFA, STK4, HAO1, CD244, LTA, IGFBP7, OLR1, MB, CCL23, IL2, NTF3, IL33R, LPL, CDH5, SPON2, CCL4, ADAMTS13, LEP, PGLYRP1, CD84, ITGB2, IL18BP, IL20, SRC, IL17A, CD6, FABP4, PECAM1, OSM, MMP3

Column: 41591_2023_2248_MOESM3_ESM.xlsx-Arivale_Proteomics-Ensembl_ID
Genes (244): MEPE, VEGFD, SELPLG, STK4, MMP7, MMP9, HGF, MMP12, S100A12, IL10, DLK1, TNFRSF9, CX3CL1, CXCL16, PGF, GRN, PAPPA, FABP6, PLAUR, FAS, CD84, FGF19, TFF3, TSLP, SRC, CST5, MMP2, OSM, MERTK, LGALS3, CD244, BOC, CCL2, CD40LG, IL2RA, PDGFA, PECAM1, IL33, KITLG, VWF, LIF, CCL20, MARCO, TNFSF14, IL4, IL18, IL1R1, F3, DCN, ITGB2, ARTN, IL17RA, IL18R1, CD40, AXIN1, HSPB1, CNTN1, COL1A1, CXCL5, IL18BP, CCL28, CASP8, FGF5, CTRC, TGFB1, CCL13, IL2, AMBP, LTBR, IL24, HBEGF, GH1, FABP4, GDNF, PRTN3, TREML2, PLAU, CBLIF, LPL, TNFRSF10B, PON3, LIFR, LDLR, SERPINA12, CXCL11, KLK6, CSF1, IL6R, PCSK9, IL2RB, SCGB3A2, ACP5, NPPB, ITGB1BP2, AZU1, NTF3, EIF4EBP1, GDF15, HAVCR1, SERPINE1, PDGFB, CD5, HMOX1, IGFBP2, CTSL, TNFRSF1B, IL7, IL17D, ICAM2, PI3, DKK1, PRSS8, ANGPT1, CCL8, CCL25, LEP, IFNG, XCL1, LGALS4, CD163, TFPI, LGALS9, PRSS27, TNFRSF1A, IL12B, MPO, NOTCH3, TNFRSF11B, SULT1A1, MB, FGF21, GLO1, ACE2, TNFRSF10C, PDCD1LG2, SLAMF7, NRTN, TNFSF12, IL33R, FCGR2B, CXCL1, ANPEP, IL20RA, FGF23, TGM2, THBD, CXCL6, IL13, RETN, TIMP4, CD6, EPHB4, EGFR, IL10RB, CSTB, HSPG2, IL17A, IGFBP7, SPP1, F11R, VEGFA, IL10RA, F2R, CD274, IL5, PRELP, PLAT, CASP3, SLAMF1, IL1R2, FABP2, CXCL10, TNFSF10, CCL17, IL22RA1, PGLYRP1, OLR1, CPB1, CHI3L1, MMP10, CDCP1, TNFRSF14, SPON2, ADM, RARRES2, CXCL9, SELE, CCL19, FST, IL16, STAMBP, IL36R, AGRP, SFTPD, SIRT2, CXCL8, THBS2, TNFSF11, DECR1, TFRC, SPON1, CD93, SELP, CDH5, IL15RA, ADA, TNFRSF11A, REN, HAO1, CCL11, BLMH, SIRPA, IL1A, SORT1, PIGR, BMP6, AXL, TNFSF13B, VSIG2, CTSD, TNFRSF10A, PTX3, THPO, FLT3LG, TNFRSF13B, CHIT1, IL1RN, IL20, CTSZ, MMP1, CCL7, DNER, IDUA, TEK, ALCAM, NGF, IGFBP1, PARP1, IL17C, IL4R, CA5A, CEACAM8, IL6, EPCAM

Column: 41591_2023_2248_MOESM3_ESM.xlsx-Arivale_Proteomics-GeneSymbol
Genes (261): DNER, IL2, IL17D, PTX3, IL22RA1, IL7, SRC, BOC, GDF15, SPP1, TEK, CCL17, IL15RA, CASP8, CCL8, SORT1, CCL23, PON3, LTBR, CASP3, IL1A, MEPE, TIMP4, GDF2, SPON2, MMP12, NGF, CPA1, LEP, ARTN, LDLR, FST, SCGB3A2, IL33, CCL11, CST5, THBS2, TGFB1, IL17C, IL5, SOD2, AGER, CXCL1, STK4, VEGFA, SPON1, CD274, TGM2, ITGB2, CTSZ, IL20, SIRT2, GH1, FGF19, AGRP, CXCL8, SULT1A1, CD40, SLAMF7, NTF3, DCN, LGALS3, CD6, MMP3, IL10, FGF5, THBD, TNFRSF10C, PGLYRP1, AXL, SERPINE1, CXCL9, FABP2, KITLG, ITGB1BP2, TNFRSF10B, OLR1, FAS, TNF, IL4, IL6, HMOX1, LIF, ADA, IL10RA, IL4R, COL1A1, IL2RA, LPL, EPCAM, PRELP, ANGPT1, GRN, CCL3, XCL1, OSM, LIFR, CD40LG, GDNF, IL17A, PLAU, ADAMTS13, IL17RA, MMP2, IGFBP7, TNFSF11, PGF, MPO, IL2RB, SELPLG, AMBP, GLO1, CCL24, FABP4, REN, FGF21, IL1RN, IL33R, CCL16, TFF3, TNFRSF10A, SLAMF1, F3, VWF, CD4, IL1R1, CEACAM8, CHI3L1, CPB1, TNFRSF11B, THPO, PDGFB, PDCD1LG2, KLK6, HSPG2, FLT3LG, SIRPA, CSF1, IFNG, TNFRSF13B, NOTCH3, PIGR, DKK1, HSPB1, EGFR, CA5A, PRTN3, AXIN1, RARRES2, DLK1, TFPI, PARP1, VSIG2, CNTN1, CD84, TREML2, SELP, FABP6, FGF23, IL36R, CCL2, TNFRSF1A, IKBKG, TGFA, CCL13, ICAM2, F2R, PLAT, IL18, CCL20, CXCL10, SFTPD, CCL7, TNFRSF14, TNFRSF9, TNFSF13B, CCL28, S100A12, HAVCR1, PRSS27, MERTK, SELE, TSLP, CD93, MARCO, LGALS4, IL20RA, IL6R, ACP5, CD5, CHIT1, AZU1, CTSL, CD163, PRSS8, FCGR2B, BLMH, MMP7, F11R, PLAUR, OSCAR, PCSK9, CCL19, IGFBP2, CD244, CTSD, IL1R2, BMP6, CXCL6, TNFSF10, TNFSF14, CXCL16, PI3, DECR1, NPPB, CCL15, CDCP1, MB, IL10RB, IL18R1, IL18BP, IDUA, TNFRSF11A, VEGFD, ANPEP, NRTN, ADM, LTA, IL13, MMP10, TNFRSF1B, EPHB4, PAPPA, PECAM1, CCL4, SERPINA12, CXCL11, LGALS9, CTRC, CCL25, ACE2, CX3CL1, CDH5, ALCAM, IL16, HAO1, HBEGF, MMP1, CSTB, TNFSF12, PDGFA, MMP9, IGFBP1, IL12B, STAMBP, EIF4EBP1, IL24, CXCL5, HGF, RETN, TFRC

Column: 41591_2023_2248_MOESM6_ESM.xlsx-Proteomics-Variable
Caption: The variables that were retained across all ten CombiBMI models (132 analytes: 77 metabolites, **5**)  Relationships of the retained analytes in the omics-based BMI models with BMI. This .xlsx file contains the regression analysis summary for the association between BMI and each of the analytes that were retained in at least one of ten LASSO models, corresponding to Fig. 2b–d. Descriptions about each sheet and each column are included in the README sheet
Genes (69): VSIG2, CD6, LEP, IL33R, CXCL11, CD163, TFF3, CTSD, FAS, CCL25, LIF, CX3CL1, ARTN, MB, TGFA, PRSS27, AGRP, ADA, IL20, TNFSF11, DNER, CCL4, KLK6, CCL28, CSTB, AGER, LPL, TFRC, PON3, TNFRSF1A, SCGB3A2, SERPINA12, VEGFD, TNFSF13B, CSF1, TNFSF10, MPO, TNFRSF10A, MARCO, CCL15, SLAMF1, BMP6, IGFBP2, EPCAM, IL22RA1, GDF2, IL16, IL1RN, HGF, SELE, FGF19, CEACAM8, GH1, RETN, CPA1, ADM, IL17C, PTX3, SFTPD, IGFBP1, HSPG2, MMP10, EGFR, IL18R1, LDLR, NPPB, CST5, FST, FABP4

Column: 41591_2023_2248_MOESM10_ESM.xlsx-Proteomics-Variable
Caption: or 0.13.0 libraries, except for using the R pROC (version 1.18.0) package58 for DeLong’s test5**9**  Relationships of the retained analytes in the omics-based WHtR models with WHtR. This .xlsx file contains the regression analysis summary for the association between WHtR and each of the analytes that were retained in at least one of ten LASSO models, corresponding to Extended Data Fig. 7k. Descriptions about each sheet and each column are included in the README sheet
Genes (60): MMP10, TNFRSF1A, TNFRSF10C, CXCL11, DNER, TEK, KLK6, ARTN, LDLR, SFTPD, DKK1, TGFA, LIFR, TNFSF10, CCL28, GH1, IL16, IL18R1, FGF19, IL17C, EPCAM, CCL25, CX3CL1, IKBKG, LEP, FST, CST5, CCL16, BOC, SCGB3A2, AGRP, IGFBP1, AZU1, PDCD1LG2, VSIG2, AGER, ADM, SELE, PON3, BMP6, VEGFD, IL2RB, AXIN1, IGFBP2, FABP2, IL12B, TNFSF11, MPO, PRSS27, HGF, SLAMF7, CCL15, IL33, SLAMF1, CTSD, IL10RA, SERPINA12, FABP4, GDF2, CSTB
